Gene lists read by software from the paper's tables and supplementary files (Rummagene). Names were converted to human gene symbols, whatever the organism studied; row order is not kept.

Genes (46): DOCK1, GRHPR, BCL10, EP300, EZH2, ACTB, NLRP8, H1-4, PDE4DIP, BCL6, CCND3, CD79B, FAS, MEF2B, TP53, IRF8, H1-2, CD83, BCL2, IGLL5, CARD11, ETS1, STAT3, CD58, TNFRSF14, GNA13, ETV6, HLA-B, PIM1, BTG1, CD70, H1-3, CIITA, KMT2D, TMSB4X, H1-5, PRKCB, BRAF, BCL11A, CREBBP, B2M, BTG2, NFKBIA, EBF1, PRDM1, DTX1
Column: CAM4-11-1281-s001.xlsx-clinical_data_and_gene_mutation-Mutation_Feature
Caption: studies conducted by Reddy et al. (Dataset S3) 6 and by Chapuy et al. (**Dataset S1**)  Dataset S1  Click here for additional data file

Genes (62): B2M, DOCK1, BCL10, KLHL6, BCL2, POU2F2, TP53, H1-2, ETV6, H1-5, TNFRSF14, HLA-A, H2AC17, SF3B1, EZH2, HLA-B, CARD11, PRKCB, H2BC21, NFKBIA, CREBBP, SIN3A, MYD88, ZC3H12A, CD83, PTPN6, LTB, TMSB4X, BTG1, EP300, SPEN, GABRA2, ZFAT, DTX1, ETS1, PIM1, KMT2D, CD58, PDE4DIP, HNRNPD, CDKN2A, EEF1A1, BTG2, CCND3, GNA13, BRAF, BCL6, KRAS, HLA-C, NOTCH2, EBF1, IRF8, IGLL5, H2AC6, H1-4, CD70, BCL11A, CIITA, MEF2B, CD79B, ZEB2, H3C2
Column: CAM4-11-1281-s001.xlsx-clinical_data_and_gene_mutation-Unnamed_19
Caption: studies conducted by Reddy et al. (Dataset S3) 6 and by Chapuy et al. (**Dataset S1**)  Dataset S1  Click here for additional data file

Genes (72): TMSB4X, LYN, IKZF3, HLA-A, IRF8, ETS1, KMT2D, CDKN2A, EBF1, STAT6, EZH2, BRAF, CCND3, SIN3A, RHOA, PRDM1, HLA-B, GRHPR, DTX1, H2AC6, IGLL5, KLHL6, TP53, ZFP36L1, LIN54, KRAS, BCL11A, PDE4DIP, RB1, H1-4, CDC50A, NOTCH2, ZEB2, BTG2, POU2F2, GNA13, H1-3, S1PR2, TNFRSF14, DOCK1, CARD11, H3C2, MEF2B, EEF1A1, EP300, FUBP1, CD70, HVCN1, CREBBP, BCL10, GNAI2, CD83, H1-2, TLR2, CD58, BTG1, ZFAT, SGK1, GABRA2, LTB, HLA-C, CD79B, TNFAIP3, TOX, CD7, FAS, MYD88, H2AC17, H1-5, SPEN, ETV6, PIM1
Column: CAM4-11-1281-s001.xlsx-clinical_data_and_gene_mutation-Unnamed_20
Caption: studies conducted by Reddy et al. (Dataset S3) 6 and by Chapuy et al. (**Dataset S1**)  Dataset S1  Click here for additional data file

Genes (78): NFKBIA, GRHPR, FUBP1, HLA-C, TNFRSF14, STAT6, CREBBP, CCND3, NOTCH2, H2AC6, RHOA, H1-5, POU2F2, HLA-A, SGK1, NFKBIE, CD79B, TBL1XR1, H3C2, ZBTB7A, PTEN, H1-2, CD7, CD70, KLHL6, H1-3, H2BC12, SMARCA4, GABRA2, H2BC21, EEF1A1, S1PR2, ZC3H12A, PRDM1, SPEN, HVCN1, UBE2A, IKZF3, KMT2D, MYD88, ZFAT, TMSB4X, KRAS, CD83, ETV6, CDKN2A, EP300, EBF1, GNA13, ZNF292, CARD11, IRF8, GNAI2, H1-4, IGLL5, CIITA, DOCK1, POU2AF1, FAS, NLRP8, TP53, DTX1, PRKCB, HLA-B, RB1, EZH2, ETS1, PIM1, BTG2, MEF2B, CD58, TLR2, H2AC17, LYN, ZFP36L1, ARID1A, PDE4DIP, BTG1
Column: CAM4-11-1281-s001.xlsx-clinical_data_and_gene_mutation-Unnamed_21
Caption: studies conducted by Reddy et al. (Dataset S3) 6 and by Chapuy et al. (**Dataset S1**)  Dataset S1  Click here for additional data file

Genes (73): MAP2K1, KMT2D, HLA-C, PRDM1, CDC50A, HVCN1, H2AC17, GNAI2, SPEN, EZH2, DTX1, NFKBIE, MEF2B, SIN3A, CREBBP, EEF1A1, H1-2, S1PR2, H2BC21, H2BC12, TNFAIP3, HLA-A, CD79B, SF3B1, IRF8, H3C2, ZFAT, EP300, PDE4DIP, CIITA, POU2AF1, NLRP8, SGK1, KLHL6, EBF1, KRAS, TOX, PRKCB, MYD88, RB1, ARID1A, HLA-B, CD70, ETV6, ZEB2, H1-3, TBL1XR1, SMARCA4, HNRNPD, TP53, FAS, PTEN, IGLL5, CD58, H1-4, BTG2, CARD11, ZBTB7A, LYN, DOCK1, H1-5, CD7, H2AC6, ETS1, PIM1, TNFRSF14, RHOA, TMSB4X, SETD2, GNA13, LTB, NOTCH2, POU2F2
Column: CAM4-11-1281-s001.xlsx-clinical_data_and_gene_mutation-Unnamed_22
Caption: studies conducted by Reddy et al. (Dataset S3) 6 and by Chapuy et al. (**Dataset S1**)  Dataset S1  Click here for additional data file

Genes (78): PDE4DIP, MEF2B, NLRP8, HLA-C, H2BC21, SPEN, GABRA2, TMSB4X, SETD2, ZFAT, HLA-B, PTEN, IRF8, RB1, TOX, ZEB2, RHOA, PIM1, HVCN1, IGLL5, FUBP1, SGK1, STAT6, CDC50A, PRDM1, LYN, KMT2D, HNRNPD, GNAI2, ETV6, LTB, TNFRSF14, CD7, BTG2, MYD88, EEF1A1, SMARCA4, TBL1XR1, PRKCB, KLHL6, POU2F2, CREBBP, NFKBIE, H2AC6, IKZF3, H1-3, ZC3H12A, POU2AF1, ZBTB7A, CDKN2A, CD83, STAT3, GRHPR, H1-4, H1-5, CD58, MYB, PTPN6, GNA13, TLR2, EP300, SF3B1, LIN54, FAS, NOTCH2, EBF1, DOCK1, TP53, DTX1, S1PR2, TNFAIP3, H2BC12, CCND3, ETS1, ZNF292, KRAS, H2AC17, HLA-A
Column: CAM4-11-1281-s001.xlsx-clinical_data_and_gene_mutation-Unnamed_23
Caption: studies conducted by Reddy et al. (Dataset S3) 6 and by Chapuy et al. (**Dataset S1**)  Dataset S1  Click here for additional data file

Genes (72): GNAI2, H1-3, S1PR2, RHOA, TOX, SIN3A, PDE4DIP, NFKBIA, NFKBIE, PTPN6, LIN54, CD58, CCND3, TMSB4X, FAS, KRAS, IKZF3, ZEB2, EZH2, TLR2, STAT6, H1-2, EBF1, HLA-B, GABRA2, MYD88, ZBTB7A, CDC50A, KMT2D, PRDM1, CD7, ETV6, POU2AF1, EEF1A1, GNA13, PIM1, HNRNPD, HLA-C, MYB, CREBBP, TNFAIP3, HLA-A, KLHL6, POU2F2, TP53, SETD2, H2AC17, H1-5, BTG2, H2BC12, SMARCA4, ZFP36L1, PTEN, SPEN, ARID1A, SGK1, HVCN1, NOTCH2, H2BC21, H1-4, TBL1XR1, LYN, TNFRSF14, IRF8, STAT3, GRHPR, RB1, ETS1, NLRP8, DTX1, ZNF292, LTB
Column: CAM4-11-1281-s001.xlsx-clinical_data_and_gene_mutation-Unnamed_24
Caption: studies conducted by Reddy et al. (Dataset S3) 6 and by Chapuy et al. (**Dataset S1**)  Dataset S1  Click here for additional data file

Genes (63): KLHL6, H1-2, TNFRSF14, TOX, HLA-B, LTB, ZFAT, CDC50A, ETV6, TBL1XR1, KMT2D, SMARCA4, SGK1, NLRP8, PRDM1, STAT3, MEF2B, S1PR2, TLR2, TMSB4X, NOTCH2, ETS1, SPEN, STAT6, H1-3, HNRNPD, LIN54, SF3B1, H1-4, ZNF292, NFKBIE, GNAI2, CDKN2A, TNFAIP3, PTPN6, H2AC17, POU2AF1, H1-5, H2AC6, H2BC21, PIM1, PTEN, CCND3, MYD88, FAS, CD7, GRHPR, FUBP1, LYN, CD58, SETD2, TP53, HLA-A, EEF1A1, H2BC12, ZFP36L1, MAP2K1, IGLL5, RHOA, ZBTB7A, PDE4DIP, BTG2, POU2F2
Column: CAM4-11-1281-s001.xlsx-clinical_data_and_gene_mutation-Unnamed_25
Caption: studies conducted by Reddy et al. (Dataset S3) 6 and by Chapuy et al. (**Dataset S1**)  Dataset S1  Click here for additional data file

Genes (65): LIN54, H1-4, SGK1, ZFAT, HNRNPD, H1-5, SPEN, H1-3, IRF8, H2AC17, CDC50A, H1-2, CD7, PDE4DIP, HLA-C, H2AC6, ZEB2, EP300, MYD88, CDKN2A, NFKBIE, ETV6, ZBTB7A, RB1, ETS1, SF3B1, PTPN6, LYN, MYB, BTG2, FAS, TP53, H3C2, TNFRSF14, PTEN, TOX, KRAS, UBE2A, STAT3, S1PR2, TMSB4X, ZNF292, FUBP1, LTB, NFKBIA, CD58, NOTCH2, RHOA, ZC3H12A, HVCN1, SMARCA4, POU2F2, ZFP36L1, PIM1, MEF2B, TBL1XR1, ARID1A, H2BC21, PRDM1, KMT2D, HLA-B, GNAI2, SETD2, STAT6, TNFAIP3
Column: CAM4-11-1281-s001.xlsx-clinical_data_and_gene_mutation-Unnamed_26
Caption: studies conducted by Reddy et al. (Dataset S3) 6 and by Chapuy et al. (**Dataset S1**)  Dataset S1  Click here for additional data file

Genes (59): MYD88, ZNF292, TNFRSF14, TMSB4X, HLA-C, H2AC6, CD58, TNFAIP3, UBE2A, IKZF3, NFKBIE, RHOA, NFKBIA, HLA-B, POU2F2, BTG2, IGLL5, SETD2, HNRNPD, SPEN, SF3B1, SGK1, KRAS, ZBTB7A, ZEB2, PDE4DIP, LIN54, H2AC17, PRKCB, ARID1A, TOX, CD7, H1-2, ETV6, MYB, PIM1, TP53, GNAI2, PTPN6, NLRP8, EZH2, TBL1XR1, MAP2K1, GNA13, ZFAT, IRF8, H2BC21, FAS, KMT2D, PTEN, ZFP36L1, CDC50A, STAT3, PRDM1, FUBP1, CCND3, RB1, S1PR2, SMARCA4
Column: CAM4-11-1281-s001.xlsx-clinical_data_and_gene_mutation-Unnamed_27
Caption: studies conducted by Reddy et al. (Dataset S3) 6 and by Chapuy et al. (**Dataset S1**)  Dataset S1  Click here for additional data file

Genes (55): ZNF292, TNFAIP3, CDKN2A, SMARCA4, HNRNPD, TBL1XR1, MEF2B, TMSB4X, RHOA, NOTCH2, S1PR2, ZFP36L1, RB1, PRDM1, MYB, PTEN, NFKBIE, LTB, TNFRSF14, STAT3, SGK1, IRF8, CDC50A, CD58, STAT6, H1-2, POU2AF1, SIN3A, BTG2, SETD2, H2AC17, TP53, H2BC12, HLA-A, GNAI2, SF3B1, PIM1, FAS, CD7, ETV6, GNA13, MYD88, HLA-B, UBE2A, H1-4, PDE4DIP, KMT2D, ZFAT, H2BC21, FUBP1, LIN54, ARID1A, IGLL5, ZBTB7A, TOX
Column: CAM4-11-1281-s001.xlsx-clinical_data_and_gene_mutation-Unnamed_28
Caption: studies conducted by Reddy et al. (Dataset S3) 6 and by Chapuy et al. (**Dataset S1**)  Dataset S1  Click here for additional data file

Genes (50): MEF2B, FUBP1, TBL1XR1, H2AC17, SMARCA4, STAT3, MYB, KMT2D, H1-3, ZFP36L1, LIN54, H1-5, SGK1, NOTCH2, KLHL6, CD7, TMSB4X, PTEN, HNRNPD, FAS, PIM1, CDC50A, MAP2K1, SETD2, ETV6, HLA-B, POU2AF1, TNFRSF14, S1PR2, MYD88, H3C2, KRAS, CCND3, PDE4DIP, TNFAIP3, CD58, NFKBIA, CDKN2A, BTG2, ZFAT, RHOA, TOX, ARID1A, RB1, LYN, PRDM1, GNAI2, ZBTB7A, STAT6, UBE2A
Column: CAM4-11-1281-s001.xlsx-clinical_data_and_gene_mutation-Unnamed_29
Caption: studies conducted by Reddy et al. (Dataset S3) 6 and by Chapuy et al. (**Dataset S1**)  Dataset S1  Click here for additional data file

Genes (46): TNFAIP3, ZNF292, ZC3H12A, RB1, CD7, ZFAT, IGLL5, CDKN2A, SETD2, ARID1A, CD58, TNFRSF14, TMSB4X, HNRNPD, ZEB2, S1PR2, HLA-C, CDC50A, PRKCB, PIM1, KRAS, PRDM1, SPEN, SMARCA4, PTEN, FAS, TP53, GNAI2, SGK1, ETV6, LIN54, TLR2, NOTCH2, CCND3, MYB, FUBP1, TOX, LTB, H2BC12, RHOA, HLA-B, H1-4, BTG2, STAT3, ZBTB7A, NFKBIE
Column: CAM4-11-1281-s001.xlsx-clinical_data_and_gene_mutation-Unnamed_30
Caption: studies conducted by Reddy et al. (Dataset S3) 6 and by Chapuy et al. (**Dataset S1**)  Dataset S1  Click here for additional data file

Genes (43): PRDM1, CDC50A, MAP2K1, S1PR2, SGK1, RB1, CDKN2A, ZFP36L1, PIM1, TP53, PTPN6, ZC3H12A, ETV6, LTB, HNRNPD, H3C2, NFKBIE, LIN54, CD7, SETD2, H2AC6, H2BC12, RHOA, SMARCA4, TNFRSF14, BTG2, ZNF292, TOX, TNFAIP3, ARID1A, ZFAT, CCND3, FUBP1, GNAI2, ZBTB7A, STAT3, CD58, MYB, NFKBIA, FAS, IKZF3, TMSB4X, PTEN
Column: CAM4-11-1281-s001.xlsx-clinical_data_and_gene_mutation-Unnamed_31
Caption: studies conducted by Reddy et al. (Dataset S3) 6 and by Chapuy et al. (**Dataset S1**)  Dataset S1  Click here for additional data file

Genes (35): FUBP1, PTEN, HVCN1, IGLL5, ARID1A, PIM1, NFKBIA, SETD2, KRAS, PRDM1, TMSB4X, SGK1, CD7, LIN54, CDC50A, S1PR2, ZFP36L1, RHOA, CD58, HNRNPD, MYB, ZFAT, TLR2, MYD88, UBE2A, ZNF292, NFKBIE, TNFAIP3, ZBTB7A, FAS, TNFRSF14, SIN3A, GNAI2, SPEN, SMARCA4
Column: CAM4-11-1281-s001.xlsx-clinical_data_and_gene_mutation-Unnamed_32
Caption: studies conducted by Reddy et al. (Dataset S3) 6 and by Chapuy et al. (**Dataset S1**)  Dataset S1  Click here for additional data file

Genes (33): ARID1A, PTEN, STAT3, PRDM1, ZFP36L1, SETD2, RHOA, ZFAT, PIM1, ZBTB7A, TMSB4X, IGLL5, SMARCA4, RB1, FUBP1, ETV6, STAT6, KLHL6, TOX, MYB, TNFRSF14, PTPN6, CD7, CDC50A, ZNF292, CD58, TP53, LIN54, TNFAIP3, GNAI2, HNRNPD, FAS, BTG2
Column: CAM4-11-1281-s001.xlsx-clinical_data_and_gene_mutation-Unnamed_33
Caption: studies conducted by Reddy et al. (Dataset S3) 6 and by Chapuy et al. (**Dataset S1**)  Dataset S1  Click here for additional data file

Genes (26): GNAI2, TMSB4X, FUBP1, PTEN, ZNF292, MYB, LIN54, LTB, TNFAIP3, RHOA, ETV6, ZBTB7A, FAS, KRAS, SGK1, TNFRSF14, KMT2D, SETD2, RB1, CDC50A, STAT6, PRDM1, TOX, SF3B1, HNRNPD, ARID1A
Column: CAM4-11-1281-s001.xlsx-clinical_data_and_gene_mutation-Unnamed_34
Caption: studies conducted by Reddy et al. (Dataset S3) 6 and by Chapuy et al. (**Dataset S1**)  Dataset S1  Click here for additional data file

Genes (22): SETD2, ARID1A, LIN54, ZNF292, KRAS, LTB, TP53, MYB, S1PR2, MAP2K1, PTEN, HNRNPD, CDC50A, TOX, TNFAIP3, RHOA, TNFRSF14, CDKN2A, CD58, GNAI2, SGK1, NFKBIA
Column: CAM4-11-1281-s001.xlsx-clinical_data_and_gene_mutation-Unnamed_35
Caption: studies conducted by Reddy et al. (Dataset S3) 6 and by Chapuy et al. (**Dataset S1**)  Dataset S1  Click here for additional data file

Genes (18): LIN54, FUBP1, CDKN2A, PTEN, GNAI2, ETV6, SETD2, TOX, CDC50A, TNFRSF14, SMARCA4, RHOA, PRDM1, MEF2B, PDE4DIP, HNRNPD, TNFAIP3, UBE2A
Column: CAM4-11-1281-s001.xlsx-clinical_data_and_gene_mutation-Unnamed_36
Caption: studies conducted by Reddy et al. (Dataset S3) 6 and by Chapuy et al. (**Dataset S1**)  Dataset S1  Click here for additional data file

Genes (15): CD7, MYB, SGK1, ZC3H12A, CDC50A, PIM1, CDKN2A, ARID1A, HNRNPD, PDE4DIP, ZFP36L1, RHOA, ZNF292, SETD2, LIN54
Column: CAM4-11-1281-s001.xlsx-clinical_data_and_gene_mutation-Unnamed_37
Caption: studies conducted by Reddy et al. (Dataset S3) 6 and by Chapuy et al. (**Dataset S1**)  Dataset S1  Click here for additional data file

Genes (13): ZBTB7A, MYB, TNFRSF14, ZFAT, PIM1, ZNF292, SIN3A, TNFAIP3, ETV6, LIN54, SETD2, RHOA, PRDM1
Column: CAM4-11-1281-s001.xlsx-clinical_data_and_gene_mutation-Unnamed_38
Caption: studies conducted by Reddy et al. (Dataset S3) 6 and by Chapuy et al. (**Dataset S1**)  Dataset S1  Click here for additional data file

Genes (11): POU2F2, CDKN2A, HNRNPD, GNAI2, TOX, RB1, TNFAIP3, MYB, PRDM1, SGK1, TNFRSF14
Column: CAM4-11-1281-s001.xlsx-clinical_data_and_gene_mutation-Unnamed_39
Caption: studies conducted by Reddy et al. (Dataset S3) 6 and by Chapuy et al. (**Dataset S1**)  Dataset S1  Click here for additional data file

Genes (8): CDKN2A, BTG2, TNFAIP3, MYB, LIN54, RHOA, TOX, SPEN
Column: CAM4-11-1281-s001.xlsx-clinical_data_and_gene_mutation-Unnamed_40
Caption: studies conducted by Reddy et al. (Dataset S3) 6 and by Chapuy et al. (**Dataset S1**)  Dataset S1  Click here for additional data file

Genes (6): TNFRSF14, CDKN2A, ZFAT, SETD2, CDC50A, TNFAIP3
Column: CAM4-11-1281-s001.xlsx-clinical_data_and_gene_mutation-Unnamed_41
Caption: studies conducted by Reddy et al. (Dataset S3) 6 and by Chapuy et al. (**Dataset S1**)  Dataset S1  Click here for additional data file

Genes (6): CD7, HNRNPD, TNFRSF14, ZNF292, FAS, CDKN2A
Column: CAM4-11-1281-s001.xlsx-clinical_data_and_gene_mutation-Unnamed_42
Caption: studies conducted by Reddy et al. (Dataset S3) 6 and by Chapuy et al. (**Dataset S1**)  Dataset S1  Click here for additional data file

Genes (46): TNFAIP3, ID3, CD79A, TET2, BRAF, ARID1A, CD79B, CXCR4, FAS, EBF1, CARD11, BCL10, CIITA, B2M, KLHL6, NF1, GNA13, RB1, IKZF3, PIK3R1, ATM, BLM, BTK, BCL6, IRF8, DDX3X, NOTCH1, PRDM1, BCOR, TP53, CCND3, CREBBP, TNFRSF14, NFKBIE, BCL7A, KMT2D, CD58, CD70, KLF2, ROBO1, ITPKB, DNMT3A, NOTCH2, CDKN2A, FOXO1, NFKBIA
Column: CAM4-11-1281-s003.xlsx-clinical_data_and_gene_mutation-Mutation_Feature
Caption: provided in Supporting Information. The discovery patient cohort was from the Lacy et al. **Dataset (S2**)  Dataset S2  Click here for additional data file

Genes (65): BCL6, TP53, IRF1, MGA, EBF1, CREBBP, FAT3, CD79B, CD70, ITPKB, PAX5, FAT4, BCL10, BRAF, KLF2, CD58, DNMT3A, EGR1, NOTCH2, SRSF2, CIITA, SPIB, PTPN6, NFKBIA, IRF8, MYD88, BCL7A, CARD11, IKZF3, IRF4, ETV6, TNFRSF14, ATM, NOTCH1, CCND3, PRDM1, MEF2B, FBXO11, GNA13, TET2, FOXO1, ROBO1, BLM, DDX3X, KMT2D, CD79A, FAS, TNFAIP3, BTK, KMT2C, CDKN2A, BCOR, POU2AF1, MAP2K1, RHOA, TBL1XR1, LTB, B2M, RB1, SPEN, IKZF1, EP300, CXCR4, STAT3, ARID1A
Column: CAM4-11-1281-s003.xlsx-clinical_data_and_gene_mutation-Unnamed_14
Caption: provided in Supporting Information. The discovery patient cohort was from the Lacy et al. **Dataset (S2**)  Dataset S2  Click here for additional data file

Genes (66): BCOR, MPEG1, MEF2B, BRAF, BCL7A, P2RY8, DNMT3A, MAP2K1, NOTCH1, CD79A, CD70, ITPKB, MGA, RHOA, CXCR4, CREBBP, CIITA, FAT3, IRF8, NFKBIA, KLHL6, FAT4, TNFAIP3, DDX3X, CD79B, PRDM1, CCND3, NOTCH2, KRAS, BLM, NFKBIE, MYD88, STAT3, LTB, IRF1, FAS, SMARCA4, TNFRSF14, KLF2, B2M, FBXO11, EP300, FAT1, CDC50A, TET2, BCL10, GNA13, IRF4, RB1, KMT2D, IKZF3, ATM, SPEN, ID3, BCL6, KMT2C, BTK, EBF1, STAT6, ETV6, ZFP36L1, EGR1, TP53, FOXO1, ARID1A, CARD11
Column: CAM4-11-1281-s003.xlsx-clinical_data_and_gene_mutation-Unnamed_15
Caption: provided in Supporting Information. The discovery patient cohort was from the Lacy et al. **Dataset (S2**)  Dataset S2  Click here for additional data file

Genes (66): KLHL6, RASA2, BRAF, B2M, PTPN6, KMT2D, GNA13, ATM, EP300, BCL7A, BCL6, FOXO1, NF1, CDC50A, LTB, BCL10, FBXO11, CD70, KRAS, KLF2, BCOR, ROBO1, MYD88, CARD11, TBL1XR1, CIITA, ZFP36L1, CD79A, MAP2K1, ID3, RB1, NFKBIA, IKZF1, CXCR4, DNMT3A, NOTCH2, STAT6, IRF8, CCND3, CD58, EGR1, CD79B, KMT2C, ITPKB, NFKBIE, IKZF3, FAS, XPO1, ARID1A, BTK, NOTCH1, ETV6, EBF1, FAT3, IRF4, MEF2B, PIK3R1, RHOA, PTEN, TET2, MPEG1, PAX5, FAT4, IRF1, CREBBP, TP53
Column: CAM4-11-1281-s003.xlsx-clinical_data_and_gene_mutation-Unnamed_16
Caption: provided in Supporting Information. The discovery patient cohort was from the Lacy et al. **Dataset (S2**)  Dataset S2  Click here for additional data file

Genes (66): CXCR4, FBXO11, TLR2, NFKBIE, IKZF3, CREBBP, LTB, P2RY8, POU2AF1, SRSF2, TBL1XR1, PDS5B, CD79A, ZFP36L1, FAS, RASA2, IRF8, ID3, STAT6, FAT4, FAT3, ITPKB, EP300, KLHL6, PAX5, PTEN, KRAS, NFKBIA, IRF4, DNMT3A, CIITA, EBF1, CD79B, ROBO1, KLF2, MGA, KMT2C, MPEG1, STAT3, GNA13, NOTCH1, B2M, TNF, SPEN, PTPRC, MAP2K1, TET2, ETV6, CCND3, FOXO1, NOTCH2, CDC50A, XPO1, TP53, MEF2B, BRAF, NF1, BCL7A, KMT2D, BTK, PIK3CD, CARD11, EGR1, MYD88, BCL6, TNFRSF14
Column: CAM4-11-1281-s003.xlsx-clinical_data_and_gene_mutation-Unnamed_17
Caption: provided in Supporting Information. The discovery patient cohort was from the Lacy et al. **Dataset (S2**)  Dataset S2  Click here for additional data file

Genes (53): MEF2B, IRF1, RHOA, P2RY8, CARD11, MAP2K1, CD79B, EP300, ETV6, FAS, STAT6, FAT1, ITPKB, KRAS, CREBBP, KLF2, CXCR4, KLHL6, TBL1XR1, LTB, MPEG1, BTK, IRF4, MYD88, PTPN6, NFKBIE, FOXO1, GNA13, ARID1A, FAT3, TET2, CD70, CDC50A, PDS5B, SPEN, NOTCH2, PTEN, ZFP36L1, IRF8, SMARCA4, ROBO1, CCND3, KMT2D, MGA, SRSF2, STAT3, NOTCH1, IKZF3, NFKBIA, EBF1, PAX5, CIITA, POU2AF1
Column: CAM4-11-1281-s003.xlsx-clinical_data_and_gene_mutation-Unnamed_18
Caption: provided in Supporting Information. The discovery patient cohort was from the Lacy et al. **Dataset (S2**)  Dataset S2  Click here for additional data file

Genes (59): FAS, PAX5, PRKCB, EBF1, SPIB, GNA13, CREBBP, SMARCA4, POU2AF1, KLF2, IKZF1, MPEG1, ID3, MYD88, CIITA, FAT4, CDC50A, FOXO1, KMT2D, FAT1, NOTCH1, STAT3, RASA2, NOTCH2, NF1, PIK3CD, DNMT3A, ITPKB, SRSF2, EGR1, NFKBIE, CD79A, TET2, ZFP36L1, MEF2B, MAP2K1, PIK3R1, PDS5B, P2RY8, KRAS, STAT6, PTPRC, MGA, IRF8, ROBO1, KMT2C, KLHL6, EP300, NFKBIA, CCND3, RHOA, IRF4, TLR2, PTEN, LTB, IKZF3, CD79B, ETV6, TBL1XR1
Column: CAM4-11-1281-s003.xlsx-clinical_data_and_gene_mutation-Unnamed_19
Caption: provided in Supporting Information. The discovery patient cohort was from the Lacy et al. **Dataset (S2**)  Dataset S2  Click here for additional data file

Genes (53): IRF8, STAT3, LTB, MEF2B, CDC50A, SPEN, PIK3R1, BCL7A, KLF2, PTEN, IKZF1, NOTCH2, IRF4, NFKBIE, MPEG1, IRF1, CD79B, CREBBP, FAT4, PTPRC, KMT2C, MYD88, TET2, FAT3, GNA13, RHOA, FBXO11, PAX5, EGR1, PIK3CD, ITPKB, STAT6, PDS5B, MAP2K1, CCND3, FOXO1, EP300, ZFP36L1, RASA2, MGA, PTPN6, TNF, PRKCB, KLHL6, IKZF3, SMARCA4, TBL1XR1, ROBO1, CIITA, NFKBIA, KMT2D, P2RY8, ETV6
Column: CAM4-11-1281-s003.xlsx-clinical_data_and_gene_mutation-Unnamed_20
Caption: provided in Supporting Information. The discovery patient cohort was from the Lacy et al. **Dataset (S2**)  Dataset S2  Click here for additional data file

Genes (49): POU2AF1, TBL1XR1, PDS5B, P2RY8, LTB, KLHL6, ETV6, EP300, STAT6, FOXO1, IKZF3, IRF8, GNA13, NFKBIE, ROBO1, RHOA, KMT2C, PTPN6, PIK3CD, PAX5, NOTCH1, IRF4, PRKCB, CD70, ID3, NOTCH2, KRAS, CXCR4, IRF1, RASA2, ITPKB, MAP2K1, SPEN, CDC50A, PTPRC, ZFP36L1, STAT3, TET2, MPEG1, KMT2D, XPO1, PTEN, MEF2B, NF1, NFKBIA, PIK3R1, TLR2, MYD88, SPIB
Column: CAM4-11-1281-s003.xlsx-clinical_data_and_gene_mutation-Unnamed_21
Caption: provided in Supporting Information. The discovery patient cohort was from the Lacy et al. **Dataset (S2**)  Dataset S2  Click here for additional data file

Genes (40): PAX5, ZFP36L1, SRSF2, MAP2K1, MYD88, IRF8, KLHL6, PTEN, NFKBIA, KMT2D, EGR1, CDC50A, GNA13, POU2AF1, ITPKB, SPEN, PRKCB, KLF2, STAT3, KRAS, MEF2B, NOTCH2, TBL1XR1, LTB, MPEG1, RHOA, STAT6, PIK3R1, PTPN6, NF1, IRF4, IRF1, PTPRC, TET2, P2RY8, PIK3CD, CREBBP, SMARCA4, NFKBIE, IKZF1
Column: CAM4-11-1281-s003.xlsx-clinical_data_and_gene_mutation-Unnamed_22
Caption: provided in Supporting Information. The discovery patient cohort was from the Lacy et al. **Dataset (S2**)  Dataset S2  Click here for additional data file

Genes (33): PIK3CD, KMT2D, TLR2, NF1, NFKBIA, SPEN, POU2AF1, TBL1XR1, EBF1, TET2, PIK3R1, PTPN6, ID3, KLF2, KLHL6, IRF4, LTB, MAP2K1, PAX5, PTEN, ROBO1, NFKBIE, EP300, IRF8, SPIB, MPEG1, STAT6, CDC50A, RHOA, TNF, MEF2B, P2RY8, XPO1
Column: CAM4-11-1281-s003.xlsx-clinical_data_and_gene_mutation-Unnamed_23
Caption: provided in Supporting Information. The discovery patient cohort was from the Lacy et al. **Dataset (S2**)  Dataset S2  Click here for additional data file

Genes (26): RHOA, IRF4, ITPKB, PAX5, NF1, STAT6, NOTCH2, ZFP36L1, XPO1, PIK3CD, PTPRC, FAS, TBL1XR1, TNF, MPEG1, PDS5B, P2RY8, STAT3, MEF2B, KMT2D, NFKBIA, IRF8, SMARCA4, PTEN, NFKBIE, TET2
Column: CAM4-11-1281-s003.xlsx-clinical_data_and_gene_mutation-Unnamed_24
Caption: provided in Supporting Information. The discovery patient cohort was from the Lacy et al. **Dataset (S2**)  Dataset S2  Click here for additional data file

Genes (22): KLF2, MPEG1, KMT2C, PIK3R1, POU2AF1, PTPRC, MYD88, ZFP36L1, NFKBIE, STAT3, ITPKB, TNF, STAT6, PTPN6, KMT2D, SMARCA4, GNA13, TLR2, TBL1XR1, IRF1, TET2, IRF8
Column: CAM4-11-1281-s003.xlsx-clinical_data_and_gene_mutation-Unnamed_25
Caption: provided in Supporting Information. The discovery patient cohort was from the Lacy et al. **Dataset (S2**)  Dataset S2  Click here for additional data file

Genes (20): TLR2, ITPKB, STAT3, SPIB, LTB, SMARCA4, POU2AF1, P2RY8, TBL1XR1, MYD88, TET2, ZFP36L1, PAX5, IRF8, NOTCH2, MPEG1, PTPN6, KMT2D, TNF, CDC50A
Column: CAM4-11-1281-s003.xlsx-clinical_data_and_gene_mutation-Unnamed_26
Caption: provided in Supporting Information. The discovery patient cohort was from the Lacy et al. **Dataset (S2**)  Dataset S2  Click here for additional data file

Genes (13): LTB, PTEN, IKZF1, TBL1XR1, ZFP36L1, CDC50A, MYD88, KLHL6, SPIB, TET2, STAT3, KMT2D, STAT6
Column: CAM4-11-1281-s003.xlsx-clinical_data_and_gene_mutation-Unnamed_27
Caption: provided in Supporting Information. The discovery patient cohort was from the Lacy et al. **Dataset (S2**)  Dataset S2  Click here for additional data file

Genes (10): ZFP36L1, NFKBIA, KMT2D, PAX5, TET2, IRF8, LTB, TBL1XR1, ROBO1, XPO1
Column: CAM4-11-1281-s003.xlsx-clinical_data_and_gene_mutation-Unnamed_28
Caption: provided in Supporting Information. The discovery patient cohort was from the Lacy et al. **Dataset (S2**)  Dataset S2  Click here for additional data file

Paper: PMC8894717 (part 1 of 2)
